Paper: PMC5693798
Source: Rummagene, which extracts columns of genes from supplementary tables. Genes are given as human symbols even where the study used another organism, and not in the table's order.

Column: 13073_2017_487_MOESM1_ESM.xlsx-Table_S4-Unnamed_1
Caption: The samples are a subset of previously published genome-wide association study (GWAS) data of **1**  Detailed information of samples. Table S2. Analysis of rare coding variants. Table S3. Description and summary of quality control steps of whole-exome sequencing samples. Table S4. Exome sequencing coverage in genes included in the WES analyses. Table S5. Gene-based SKAT-O association test p-values and per gene counts of WES variants that passed filtering steps. Table S6. Gene-based Cochran–Mantel–Haenszel association test results based on WES variant counts in Chinese and Europeans. Table S7. Previously reported variants that are likely causal for ALS identified in individuals in our study. Table S8. NEK1, SOD1, TBK1 variants identified in SKAT-O and/or ALS specific variant/gene testing. Table S9. Not previously reported variants of probable/possible/unknown significance in ALS-related genes identified in at least one individual in our study. Table S10. Individuals identified with two or more variants considered relevant for ALS (oligogenic). Table S11. Previously reported variants that are unlikely causal (due to high minor allele frequency) identified in individuals in our study. (XLSX 7252 kb)
Genes (240): APOE, ATG5, MAOB, TFG, TRIM2, MOBP, EPB41L1, NAIP, GNB4, DNM2, OMA1, MYH7, TRPC3, CNTF, NEFL, KIFAP3, ATL1, AP4M1, PON2, AR, BCL11B, SMN2, RNASE2, TARDBP, SYT9, FGD4, ITPR1, LOX, AARS1, SARM1, TMEM240, LMNB1, MFN2, INF2, DCTN1, AFG3L2, SPG11, RBMS1, CLN5, EWSR1, PMP22, SBF1, SACS, TGM6, HSPD1, SS18L1, RAMP3, SPAST, MPZ, HNRNPA2B1, ANO5, UBQLN2, EFEMP1, SBF2, FEZF2, HEXA, RAB7A, NPC2, NEFH, GLE1, TUBA4A, PNPLA2, CST3, COX20, LIPC, ATM, CFAP410, BAG3, KIF1B, SNCG, DHTKD1, DIAPH3, AGT, CRYM, FHL2, PNKP, SUSD1, EPB41L4A, ACTA1, CHMP2B, DISC1, PLEKHG5, ZNF512B, ERLIN1, SOX5, VEGFA, LITAF, ALDH18A1, BSCL2, ITPR2, CSNK1G3, FGF14, DNAJB2, PFN1, SEPTIN9, CYP2D6, GRID2, GNE, FLNC, IGHMBP2, TPP1, KDR, TTPA, VPS54, RNF19A, NT5C1A, LUM, B4GALT6, PARK7, KCNA2, EEF2, SOD2, TBK1, MED25, NDRG1, HADHB, ZFYVE26, ALAD, SH3TC2, CA8, SOD1, TRPV4, PRX, CCDC88C, FUS, CHGB, CDH13, SLC33A1, PDYN, CPT1C, LIF, VAPB, GDAP1, SQSTM1, DMPK, PSEN1, UNC13A, TREM2, OPTN, SPTBN2, NEK1, SELL, CRIM1, LDB3, PIK3R5, CNTN6, ARHGEF28, TPM3, FBLN5, STUB1, ELOVL5, PON3, PRPS1, SCFD1, CNTN4, DPP6, GJB1, SOX10, CHCHD10, DAO, TIA1, APEX1, REEP1, PVR, SEMA6A, NIPA1, BICD2, SMN1, KCND3, EGR2, HSPB1, FGGY, SLC39A11, CNBP, GRB14, CRYAB, POLG, PRKCG, SCN7A, MORC2, NPC1, PCNA, MT-ND2, VCP, EPHA4, SIGMAR1, YARS1, GRN, MTMR2, ALS2, SLC1A2, APTX, KBTBD13, ODR4, ZNF746, ERBB4, HFE, WASHC5, NETO1, CCNF, CX3CR1, COQ8A, PLP1, SIL1, HSPB8, CDH22, TTBK2, SETX, LMNA, CCS, DYNC1H1, BCL6, VDR, OGG1, PEX10, TSEN54, ELP3, TAF15, RTN2, SPG7, REEP2, DRP2, ZFP64, ELOVL4, MYOT, KIF5A, TRPM7, TPM2, PCP4, PON1, SYNE1, MATR3, MAPT, HNRNPA1, DES, FIG4, MRE11, ANG, PRPH, DOC2B

Column: 13073_2017_487_MOESM1_ESM.xlsx-Table_S10-Unnamed_2
Genes (57): NPC1, SBF2, SACS, REEP1, TBK1, CPT1C, POLG, GRID2, PIK3R5, EPB41L1, FHL2, SCN7A, ERBB4, TARDBP, KIF1B, NPC2, SYNE1, PRX, LIF, SCFD1, APTX, CACNA1A, GRB14, TPP1, FIG4, LIPC, SETX, FUS, VDR, HADHB, SPAST, ATM, NEK1, AFG3L2, SQSTM1, ITPR1, UBQLN2, MTMR2, KBTBD13, DMPK, COQ8A, EPB41L4A, BSCL2, DIAPH3, GDAP1, SPG11, SOD1, KDR, ITPR2, DES, DHTKD1, MAOB, OPTN, AR, WASHC5, TRPC3, MFN2

Column: 13073_2017_487_MOESM1_ESM.xlsx-Table_S11-Table_S11_Previously_reported_variants_that_are_unlikely_causal_due_to_high_minor_allele_frequency_identified_in_individuals_in_our_study
Genes (7): SQSTM1, NEK1, MAPT, OMA1, OPTN, TARDBP, VEGFA
